Paper: PMC8843850
Source: Rummagene, which extracts columns of genes from supplementary tables. Genes are given as human symbols even where the study used another organism, and not in the table's order.

Column: Table4.xlsx-blue-AACS; DataSheet2.xlsx-blue-AACS
Caption: Click here for additional data file
Genes (1331): ABCA3, ABCA5, ABCD3, ABCF3, ABHD12, ABITRAM, ABRAXAS2, ABTB2, ACAA1, ACAA2, ACADS, ACADSB, ACAT1, ACBD4, ACBD6, ACKR3, ACLY, ACOT13, ACSF3, ACSL3, ACSL5, ACSS2, ACTR1A, ACTR3B, ADAMTS17, ADCK2, ADCY3, ADCY7, ADCY9, ADGRG2, ADGRG6, ADGRG7, ADGRL3, ADGRV1, ADO, ADORA2B, ADRA2C, ADSS2, AEN, AFTPH, AGBL2, AGBL3, AGFG2, AGPAT4, AIF1, AK7, AKAP1, AKAP8L, AKR7A2, ALAD, ALAS1, ALCAM, ALDH1A3, ALDH6A1, ALDH7A1, ALDH9A1, ALG5, ALKBH3, ALKBH7, ALOXE3, ANAPC10, ANAPC13, ANAPC4, ANGPTL4, ANKH, ANKMY2, ANKRA2, ANKRD1, ANKRD13B, ANKRD54, ANKRD6, ANXA1, ANXA6, AP2A2, AP4B1, APAF1, APBA3, APBB1, APBB2, APLP2, APOBEC3B, APTX, ARAF, ARF6, ARG2, ARGLU1, ARHGAP10, ARHGAP29, ARHGAP39, ARHGEF10L, ARHGEF4, ARHGEF40, ARHGEF5, ARID4B, ARL4D, ARMC10, ARRDC4, ARSB, ARSD, ARSI, ASAH1, ASAP3, ASB13, ASB7, ASB8, ASF1A, ASRGL1, ASTE1, ASTN2, ATG13, ATG16L2, ATG3, ATG4A, ATG7, ATP1A2, ATP6V0D2, ATP9B, ATRIP, ATXN10, AURKC, AXL, BAG3, BAG4, BAHD1, BAIAP3, BAP1, BBOF1, BBS4, BCAT1, BCAT2, BCKDHB, BCL2L1, BCL6B, BCO2, BDH1, BDH2, BECN1, BHLHE41, BIRC3, BLVRB, BMF, BRICD5, BRSK1, BST1, BTBD9, C16orf54, C1QTNF2, C2CD2, C2CD5, C6orf62, CA11, CA13, CA2, CA8, CACNA2D3, CACNB3, CADM4, CALM1, CALML4, CAMK1, CAMK2A, CAMK2G, CAMK4, CARMIL3, CASC3, CASP9, CAST, CAT, CAV2, CAVIN2, CBR3, CC2D1A, CCAR2, CCDC106, CCDC40, CCDC51, CCDC66, CCDC8, CCDC85C, CCDC93, CCHCR1, CCN5, CD101, CD109, CD151, CD247, CD276, CD44, CDC23, CDC42EP1, CDC5L, CDC7, CDH18, CDK14, CDK7, CDKL2, CDSN, CDYL2, CEND1, CEP83, CEP95, CEPT1, CFAP263, CFAP36, CFAP418, CHCHD10, CHMP4A, CHRNB1, CITED1, CIZ1, CLDN1, CLDN4, CLIC3, CLIP1, CLNS1A, CLUH, CLXN, CMSS1, CNPY3, CNR1, COA7, COG1, COG4, COIL, COL13A1, COL14A1, COLGALT1, COPG1, COPG2, COPS5, COPS8, COQ5, COQ8A, COQ9, CORO1C, COX16, COX6A2, COX7A1, CPEB2, CPED1, CPOX, CPQ, CPSF2, CPSF7, CPVL, CPXM2, CRADD, CRBN, CREB3L1, CREBZF, CRKL, CRNN, CRY2, CRYL1, CSPG5, CSTF1, CSTF2T, CTBP2, CTH, CTHRC1, CTSW, CTSZ, CXCL2, CXCL8, CYB5R1, CYB5R3, CYP27A1, CYP51A1, DAPK1, DAPP1, DAXX, DAZAP2, DBN1, DBR1, DBT, DCBLD1, DCBLD2, DCPH1, DCTN1, DDB2, DDX1, DDX20, DDX24, DDX27, DDX28, DDX49, DDX55, DENND2A, DENND2D, DGKA, DHRS1, DHX37, DHX40, DIAPH2, DIPK1A, DIS3L2, DKKL1, DLEC1, DLGAP1, DLL1, DLST, DLX3, DMAC2L, DMP1, DMRTA1, DNAAF2, DNAJA2, DNAJB5, DNASE1, DNASE1L1, DNASE2, DNM2, DNPEP, DOCK4, DOCK8, DOK2, DPF2, DPYSL5, DRAM2, DRC7, DRP2, DTX2, DTX3, DUSP11, DUSP15, DUSP19, DUSP23, DUSP8, DYNLRB2, DYNLT4, DYRK3, E4F1, EBP, ECD, ECH1, ECI1, ECI2, EDC4, EDIL3, EEF2, EEFSEC, EFL1, EFNA5, EGFLAM, EGLN1, EHD4, EHF, EI24, EIF2D, EIF4EBP2, ELK1, ELMOD3, ELOVL5, ELOVL7, EMC3, EMC7, EMC9, EN1, EPB41L3, EPGN, EPHA7, EPHB6, EPHX1, ERC2, ERCC2, ERCC3, ERG, ERLEC1, ERMARD, ESRRA, ESYT1, ETNK2, ETS1, EVC, EVC2, EVI5L, EXD2, EXOC1, EXOC2, EXOC3, EXOC3L4, EXOC7, EXOSC3, EXOSC6, EZH1, F2, FAAH, FADS1, FADS2, FAHD1, FAIM, FAM161B, FAM241B, FAM24A, FANCF, FARP1, FAS, FAXC, FBXL3, FBXO25, FBXO32, FBXO9, FBXW5, FCF1, FDPS, FDXR, FGD3, FGD6, FGF1, FGFR3, FGL2, FHIP1B, FHL2, FIZ1, FKBP15, FKBP5, FKBP8, FLNC, FLRT3, FNDC1, FOLR1, FOLR2, FOXL1, FOXO6, FOXRED2, FPGS, FREM2, FRMD4B, FRMPD1, FRS3, FTL, FURIN, FUT1, FUT8, FXN, FZD7, G6PC3, GAD1, GALNT1, GALNT11, GALNT18, GAP43, GATA3, GBA2, GCDH, GCLC, GCNT1, GDAP2, GFAP, GIGYF1, GJA8, GJA9, GJC1, GLI4, GMPR2, GNG3, GNL2, GOT1, GOT2, GPATCH1, GPATCH4, GPBP1, GPHN, GPRC5C, GRIK5, GRM5, GRPEL2, GSS, GSTA4, GSTK1, GTF2H4, GTPBP3, GUCY2D, GYG1, GYS1, H1-3, H2AJ, HAGH, HARS2, HAX1, HBP1, HCCS, HCFC1R1, HCN2, HCST, HDAC3, HDLBP, HELQ, HEY2, HFE, HHEX, HIC2, HINFP, HK1, HLA-DOB, HMCES, HMOX1, HOMEZ, HOOK2, HOXC5, HOXC8, HPCAL4, HPN, HPS1, HPS4, HS1BP3, HSD11B1, HSD17B8, HSDL1, HSF4, HTR1D, HUS1, HYCC1, HYCC2, HYLS1, HYOU1, ID4, IDUA, IFT22, IFT38, IFT46, IFT52, IFT74, IFT80, IFT81, IGF2BP3, IGHMBP2, IKBKB, IKBKE, IL17RB, IL17RD, IL20RA, IL2RB, IL33R, IL6R, ILDR2, IMPDH2, IMPG2, INHBB, INKA1, INO80E, INPP4B, INPP5A, INPP5D, INPP5J, INTS1, INTS5, IRX1, ISG20L2, ISOC2, ITGB1BP1, ITGB6, ITPR3, IVD, IYD, JAM3, JRK, JRKL, KANK1, KAT2A, KBTBD2, KCNAB2, KCNJ2, KCNK2, KCNN2, KCNQ5, KCTD2, KDELR3, KDM1A, KDM2B, KIF12, KIF19, KIF26B, KIF7, KITLG, KLF11, KLF15, KLHDC3, KLHDC7A, KLHL3, KLK14, KPNB1, KRI1, KRT23, L1CAM, L3MBTL2, LAMP2, LANCL1, LARP4B, LARS2, LASP1, LAT2, LAX1, LEO1, LETM2, LGALSL, LHFPL4, LHX1, LHX2, LIAS, LINGO3, LINS1, LIPT1, LIPT2, LMNB2, LOX, LPCAT3, LPO, LRRC45, LRRC47, LRRC8A, LRRC8C, LRRFIP2, LRRN4CL, LRTM2, LSM10, LSM6, LSP1, LSS, LTA4H, LTAP1, LYPD6, LYRM1, LYRM7, LYSMD1, LZTFL1, M6PR, MACO1, MAF, MAFG, MAFK, MAOA, MAP1B, MAP1S, MAP2K5, MAP3K1, MAPDA, MAPK3, MAPK7, MAPK8IP3, MARS2, MATN2, MBD1, MBD4, MBNL3, MCM8, MDH1, MEAF6, MECP2, MED30, MEF2B, MEGF6, MEN1, METAP1D, METTL14, METTL17, METTL8, MEX3B, MFAP1, MFAP3L, MFAP4, MFN2, MFSD2A, MFSD6L, MGST1, MICALL2, MIDN, MIGA2, MINDY1, MIS12, MLF1, MLH3, MME, MMP12, MMP28, MMS19, MOCS3, MOK, MORC4, MPHOSPH8, MPP1, MPPED2, MREG, MRPL10, MRPL2, MRPL38, MRPS30, MRPS5, MRPS9, MRRF, MSANTD4, MSL3, MST1, MT-ND5, MTERF3, MTREX, MTUS2, MUL1, MUS81, MUTYH, MVK, MYD88, MYH7B, MYO1B, MYO1E, MYOF, NAA35, NABP2, NACC2, NAGA, NAP1L3, NAPSA, NAV3, NCEH1, NCKIPSD, NDN, NDOR1, NDST1, NEFM, NEK3, NEK6, NEK7, NF2, NFE2L2, NFIB, NFKBIA, NFKBIL1, NFRKB, NGF, NIPSNAP2, NISCH, NIT2, NKAPL, NMD3, NME7, NMRK1, NOL8, NPAS1, NPHP1, NR1H4, NR2F6, NRBP1, NSD2, NSL1, NSMCE1, NSMCE2, NSMF, NSRP1, NT5E, NT5M, NTHL1, NTNG1, NUBP2, NUDT12, NUDT16L1, NUDT2, NUDT21, NUDT7, NUS1, NXF1, OARD1, ODAD2, ODAD4, ORC3, ORC4, OSBPL9, OTUD3, OVCA2, OXA1L, P2RX2, P3H3, P4HA2, PACSIN1, PACSIN3, PANK1, PAOX, PAPSS1, PAPSS2, PAQR8, PARP1, PARP16, PARP2, PARP6, PARP8, PARVB, PASK, PATZ1, PAX3, PAXBP1, PAXIP1, PCBD1, PCDH1, PCDH17, PCDH9, PCDHB2, PCDHGB4, PCF11, PCOLCE2, PCSK6, PDE7B, PDIA5, PDK3, PDLIM1, PDSS2, PECAM1, PEPD, PER1, PERM1, PEX11A, PEX12, PEX14, PEX3, PEX5, PFKFB4, PGAM1, PGAP2, PGAP4, PGBD1, PGD, PGK1, PGLYRP1, PGM2L1, PGM3, PHF14, PHLDA3, PIEZO1, PIF1, PIGK, PIGM, PIGT, PIGV, PIGX, PIK3C2B, PIK3C3, PIK3R1, PIM1, PIP4K2A, PIR, PISD, PITRM1, PKIG, PKN1, PKP4, PLA2G6, PLAUR, PLB1, PLCB3, PLCB4, PLCD1, PLCL1, PLEK2, PLEKHA8, PLXNA3, PLXNB2, PLXNB3, PMM1, PNISR, PNKP, PNP, POC1B, POGLUT2, POLL, POLR1E, POLR3C, POLR3F, POLRMT, POMK, PON2, PPARGC1A, PPFIA1, PPID, PPIF, PPIL4, PPM1A, PPM1F, PPM1J, PPP1R9B, PPP6R1, PRDM4, PRDX3, PRICKLE3, PRKACA, PRKAG3, PRKD2, PRKRIP1, PRMT5, PRMT6, PRPF39, PRPF4, PRRG1, PRRT3, PRSS12, PRSS56, PSD2, PSMD10, PSMD8, PSTK, PTAFR, PTCD2, PTGFR, PTGFRN, PTP4A3, PTPN11, PTPN23, PTPN6, PTPRU, PXMP4, PYGL, PYROXD2, QDPR, RAB11FIP5, RAB15, RAB17, RAB39B, RAB8A, RABGGTA, RAD51B, RAD9A, RALGPS1, RAP1GDS1, RAPGEF3, RASA1, RASGEF1A, RASL10B, RASSF1, RASSF10, RASSF5, RBAK, RBCK1, RBM28, RBM48, RBM6, RBPJ, RCOR1, RCVRN, REC8, RECQL5, REEP2, REEP4, REEP5, REL, RELT, RENBP, REPS1, REXO4, RFC4, RFTN1, RGP1, RGS4, RGS5, RGS8, RHBDL2, RHOV, RILPL2, RING1, RIPK3, RMDN1, RMI2, RMP64, RNF10, RNF135, RNF139, RNF14, RNF145, RNF20, RNF207, RNF34, RNF8, ROBO1, ROCK1, RORC, RPF1, RPP21, RPS6KA3, RPS6KA6, RPS6KL1, RPUSD2, RPUSD3, RRAGB, RSPH1, RSPO4, RTN4, RXRB, RYBP, S1PR2, SAAL1, SAFB2, SAMTOR, SCAP, SCFD1, SCMH1, SCML2, SCRG1, SEC22A, SEC31B, SEMA6A, SERPINB1, SERPINB8, SERPINB9, SERPINE2, SGPP2, SH3RF1, SHH, SIAH2, SIKE1, SIX4, SKIL, SLC12A2, SLC12A8, SLC12A9, SLC15A1, SLC16A11, SLC16A13, SLC19A1, SLC1A5, SLC24A3, SLC25A12, SLC25A20, SLC25A35, SLC25A4, SLC25A45, SLC26A2, SLC26A6, SLC29A3, SLC2A12, SLC33A2, SLC35A1, SLC35B3, SLC35D1, SLC35G1, SLC37A1, SLC37A2, SLC38A5, SLC39A10, SLC3A2, SLC40A1, SLC46A2, SLC4A3, SLC52A3, SLC5A10, SLC7A6OS, SLC9A7, SLC9A8, SLFN14, SLITRK2, SLTM, SMAD3, SMARCA2, SMARCC2, SMARCD3, SMC1B, SMC6, SMIM19, SMURF1, SMYD3, SNAPIN, SNRPB2, SNW1, SNX12, SNX32, SOX9, SPATA7, SPEF1, SPG21, SPHK1, SPIDR, SPIN3, SPOCK1, SPOP, SPP1, SPRYD4, SPSB1, SPSB2, SREBF2, SRI, SRP19, SRP54, SRPRB, SRSF5, SSPN, SSR1, ST6GALNAC4, STAC2, STAM2, STARD10, STAT5A, STIL, STING1, STK26, STK3, STK39, STOM, STOML2, STRIP2, STX6, STXBP6, SUPT4H1, SUPT5H, SURF4, SUSD5, SUZ12, SVIL, SYVN1, TAF11, TAF1B, TAF6, TAF6L, TAF7, TAF9B, TAPT1, TARS1, TARS2, TAX1BP1, TBC1D13, TBC1D8, TBX2, TBX6, TCEA1, TCEANC, TCF7L1, TCHP, TDP1, TEAD2, TECR, TEFM, TENT2, TERF2, TESK2, TFAP2A, TFAP2C, TFF3, TFR2, TFRC, TGFB2, TGFBI, TGFBR2, TGM2, TGS1, THAP3, TIMP2, TINF2, TKFC, TLE1, TLE3, TLNRD1, TLR1, TLR5, TLR6, TM4SF4, TM7SF2, TM9SF4, TMCC3, TMCO6, TMED10, TMED3, TMEM101, TMEM102, TMEM128, TMEM138, TMEM150B, TMEM161A, TMEM163, TMEM167B, TMEM171, TMEM175, TMEM177, TMEM205, TMEM209, TMEM214, TMEM248, TMEM25, TMEM268, TMEM47, TMEM52, TMEM62, TMEM69, TMEM70, TMEM97, TMUB1, TMUB2, TMX2, TNFRSF1A, TNFSF12, TNFSF13, TNNC2, TNPO2, TOMM40L, TOPORS, TOR4A, TPBG, TPK1, TPT1, TRADD, TRAF3IP3, TRIM3, TRIM32, TRIM38, TRIM44, TRIM63, TRIM65, TRIM8, TRIM9, TRMT6, TRMT9B, TRNP1, TRPC1, TSFM, TSPAN10, TSPAN4, TSPOAP1, TSPYL2, TSPYL5, TSSK4, TSTD1, TTI2, TTYH3, TUB, TUBA1C, TUBB, TUBB3, TUBD1, TUFT1, TWNK, TXNDC5, TXNRD2, TYRO3, TYRP1, TYSND1, UBC, UBE2E2, UBE2O, UBE2R2, UBOX5, UCHL1, UGT8, ULK3, UNC5C, UNK, URGCP, USF3, USHBP1, USP11, USP19, USP25, USP28, UST, UTP18, UTS2R, VAC14, VASH1, VCPKMT, VEGFC, VMA22, VPS18, VRK3, VTI1A, WAS, WBP1L, WBP2, WDR3, WDR44, WDR5B, WDR93, WHAMM, WNK4, WNT2B, WRAP73, XAB2, XPC, XRCC6, YIPF2, YJU2B, YKT6, YPEL4, ZBTB12, ZBTB17, ZBTB18, ZBTB24, ZBTB45, ZBTB48, ZBTB5, ZC3H13, ZC3H3, ZCCHC7, ZCRB1, ZDHHC14, ZDHHC24, ZDHHC6, ZFP62, ZFPM2, ZKSCAN8, ZNF18, ZNF213, ZNF227, ZNF232, ZNF26, ZNF277, ZNF287, ZNF317, ZNF322, ZNF333, ZNF346, ZNF354A, ZNF354C, ZNF385A, ZNF396, ZNF444, ZNF527, ZNF566, ZNF567, ZNF568, ZNF570, ZNF619, ZNF655, ZNF668, ZNF674, ZNF689, ZNF703, ZNF704, ZNF713, ZNF768, ZNF786, ZNF852, ZNF862, ZNHIT2, ZNRF1, ZRANB1, ZSCAN16, ZSCAN26, ZSWIM1, ZW10

Column: Table1.docx-0-Gene
Caption: Click here for additional data file
Genes (8): ACAA2, ALDH2, ANGPTL4, FASN, LPL, PPARG, SCD, SLC27A1
